Paper: PMC8261960 (part 1 of 2)
Source: Rummagene, which extracts columns of genes from supplementary tables. Genes are given as human symbols even where the study used another organism, and not in the table's order.

Column: 13578_2021_637_MOESM12_ESM.xlsx-Table_S11-gene
Caption: along the pseudotime trajectory. The full table of DEGs is shown in Additional file **12**  Additional file 12. Differentially expressed genes of CD4+ T cells along the pseudotime trajectory
Genes (457): ACAP1, ACIN1, AEBP2, AFTPH, AHR, AKAP9, AKNA, ANKRD12, ANKRD28, ANKRD44, APLP2, APRT, ARAP2, AREG, ARHGAP5, ARHGAP9, ARID1B, ARID5B, ARIH1, ARL6IP1, ARPC3, ARRDC3, ASH1L, ATF4, ATF7IP, ATP1B1, ATP2A2, ATP5F1E, ATP5MG, ATP5MK, ATXN1, AZIN1, BACH1, BASP1, BATF, BAZ1A, BIRC3, BLTP1, BRD2, BTBD7, BTF3, BTG2, CAMK2D, CCDC71L, CCL4, CCNG2, CCNL1, CCNL2, CCR6, CD24, CD28, CD47, CD48, CD52, CD69, CD74, CD83, CDK13, CDKN1B, CENPC, CEP350, CHD2, CHD3, CHD6, CLEC2B, CLEC2D, CLIC1, CLK1, CNOT2, COL1A1, COL3A1, COMMD6, COX4I1, COX7A2, COX7C, CTLA4, CTNNB1, CXCR6, CYLD, DBI, DCP2, DDHD1, DDX17, DDX3X, DENND4A, DGKE, DIAPH1, DMTF1, DNAJA4, DRAP1, DUSP1, DUSP16, DUSP2, DUSP4, DUSP6, EEF1A1, EEF1B2, EFHD2, EFR3A, EGR1, EHD1, EIF3F, EIF3J, EIF4A1, EIF4A2, EIF5, EMP3, EPG5, EPM2AIP1, ERBIN, EWSR1, FAM133B, FAU, FNDC3A, FNDC3B, FOS, FOSB, FOSL2, FOXN3, FOXP3, FRMD4B, FTH1, FUS, FYN, GADD45A, GADD45B, GBP5, GK, GLS, GNG5, GOLGA4, GOLGA8A, GOLGA8B, GOLGB1, GPR183, GTF3A, H2BC15, H4C3, HAUS3, HDAC7, HECTD4, HIVEP1, HNRNPA2B1, HNRNPH1, HNRNPLL, HNRNPU, HS3ST3B1, HSPA1B, HSPA4, HSPH1, HYCC1, ICOS, ID1, ID2, ID3, IER2, IER3, IER5, IER5L, IFITM2, IFNG, IFRD1, IKZF2, IKZF3, IL2RA, IL6ST, INTS6, INTS6L, IPCEF1, IRF1, IRF2BP2, ISG20, ISG20L2, ITGA4, ITGAL, JMY, JOSD1, JUN, JUNB, KDM6B, KLC1, KLF6, KLRB1, KMT2A, KMT2C, KMT2E, KPNA2, LGALS3, MACF1, MAGOH, MAST4, MBNL1, MBP, MECP2, MEF2D, MIDN, MLLT6, MOB3A, MORC3, MRPL51, MT-ATP6, MT-ATP8, MT-CO1, MT-CO2, MT-CO3, MT-CYB, MT-ND1, MT-ND2, MT-ND3, MT-ND4, MT-ND4L, MT-ND5, MT-ND6, MT1X, MTMR6, MYL12A, MYL12B, MYLIP, MZT2B, N4BP2L2, NABP1, NACA, NAMPT, NASP, NDUFA1, NDUFA12, NDUFB11, NDUFB2, NDUFS5, NEDD8, NEU1, NFAT5, NFKBID, NFKBIZ, NIPBL, NOP53, NOP58, NPIPB5, NR3C1, NR4A1, NR4A2, NRIP1, NSD1, NSD3, NUDT4, NUFIP2, NUP58, NXF1, OFD1, OGT, OST4, PARP14, PBXIP1, PCF11, PDE4A, PDE7A, PFDN5, PGR, PHACTR2, PHF3, PHIP, PHLDA1, PHTF2, PIK3R1, PLAC8, PNRC1, POLR2A, POLR2L, POU2F2, PPIG, PPP1R10, PPP4R3A, PRDM1, PRDM2, PSME1, PTPN22, RAB11FIP1, RAB30, RACK1, RASGRP1, RBBP5, RBM38, RBM6, REL, RGS1, RGS2, RHOH, RPL10, RPL10A, RPL11, RPL12, RPL13, RPL13A, RPL14, RPL15, RPL17, RPL18, RPL18A, RPL19, RPL21, RPL22, RPL23, RPL23A, RPL24, RPL26, RPL27, RPL27A, RPL28, RPL29, RPL3, RPL30, RPL31, RPL32, RPL34, RPL35, RPL35A, RPL36, RPL36A, RPL36AL, RPL37, RPL37A, RPL38, RPL39, RPL4, RPL41, RPL5, RPL6, RPL7, RPL7A, RPL8, RPL9, RPLP0, RPLP1, RPLP2, RPS10, RPS11, RPS12, RPS13, RPS14, RPS15, RPS15A, RPS16, RPS17, RPS18, RPS19, RPS2, RPS21, RPS23, RPS24, RPS25, RPS26, RPS27, RPS27A, RPS28, RPS29, RPS3, RPS3A, RPS4X, RPS5, RPS6, RPS7, RPS8, RPS9, RPSA, RSRC2, RSRP1, RTKN2, RUNX1, RUNX3, S100A11, S100A4, S100A6, SAMSN1, SAT1, SDF4, SERINC1, SERP1, SERPINB9, SERTAD1, SF3B6, SFPQ, SFRP4, SH3BGRL3, SKI, SLA, SLC12A6, SLC38A2, SLC5A3, SMC4, SMDT1, SMG1, SNU13, SOX4, SPEN, SPG7, SPTAN1, SRSF3, SRSF7, ST3GAL1, STAM, STAT4, STK17B, STK4, SYAP1, TAF1D, TANK, TAOK3, TBC1D4, TENT5C, TET2, TIGIT, TMA7, TMEM263, TMSB10, TMSB4X, TNF, TNFRSF18, TNFRSF1B, TNFRSF4, TNFRSF9, TNRC6B, TOB1, TOB2, TOMM20, TOMM7, TOR1AIP2, TPT1, TRA2B, TRIM22, TSPO, TSPYL2, TTN, TUBA1A, TUBB4B, TUT7, UBA52, UBALD2, UBR5, UGP2, UXT, VIM, VMP1, VPS37B, WHRN, WSB1, YBX1, YPEL2, ZBTB1, ZBTB38, ZC3H7A, ZC3HAV1, ZDBF2, ZEB1, ZFAND5, ZFC3H1, ZFP36L1, ZNF292

Column: 13578_2021_637_MOESM12_ESM.xlsx-Table_S11-ensemble_id
Caption: along the pseudotime trajectory. The full table of DEGs is shown in Additional file **12**  Additional file 12. Differentially expressed genes of CD4+ T cells along the pseudotime trajectory
Genes (444): ACAP1, ACIN1, AEBP2, AFTPH, AHR, AKAP9, AKNA, ANKRD12, ANKRD28, ANKRD44, APLP2, APRT, ARAP2, AREG, ARHGAP5, ARHGAP9, ARID1B, ARID5B, ARIH1, ARL6IP1, ARPC3, ARRDC3, ASH1L, ATF4, ATF7IP, ATP1B1, ATP2A2, ATP5F1E, ATP5MG, ATP5MK, ATXN1, AZIN1, BACH1, BASP1, BATF, BAZ1A, BIRC3, BLTP1, BRD2, BTBD7, BTF3, BTG2, CAMK2D, CCDC71L, CCL4, CCNG2, CCNL1, CCNL2, CCR6, CD24, CD28, CD47, CD48, CD52, CD69, CD74, CD83, CDK13, CDKN1B, CENPC, CEP350, CHD2, CHD3, CHD6, CLEC2B, CLEC2D, CLIC1, CLK1, CNOT2, COL1A1, COL3A1, COMMD6, COX4I1, COX7A2, COX7C, CTLA4, CTNNB1, CXCR6, CYLD, DBI, DCP2, DDHD1, DDX17, DDX3X, DENND4A, DGKE, DIAPH1, DMTF1, DNAJA4, DRAP1, DUSP1, DUSP16, DUSP2, DUSP4, DUSP6, EEF1A1, EEF1B2, EFHD2, EFR3A, EGR1, EHD1, EIF3F, EIF3J, EIF4A1, EIF4A2, EIF5, EMP3, EPG5, EPM2AIP1, ERBIN, EWSR1, FAM133B, FAU, FNDC3A, FNDC3B, FOS, FOSB, FOSL2, FOXN3, FOXP3, FRMD4B, FTH1, FUS, FYN, GADD45A, GADD45B, GBP5, GK, GLS, GNG5, GOLGA4, GOLGA8A, GOLGA8B, GOLGB1, GPR183, GTF3A, H2BC15, H4C3, HAUS3, HDAC7, HECTD4, HIVEP1, HNRNPA2B1, HNRNPH1, HNRNPLL, HNRNPU, HS3ST3B1, HSPA1B, HSPA4, HSPH1, HYCC1, ICOS, ID1, ID2, ID3, IER2, IER3, IER5, IER5L, IFITM2, IFNG, IFRD1, IKZF2, IKZF3, IL2RA, IL6ST, INTS6, INTS6L, IPCEF1, IRF1, IRF2BP2, ISG20, ISG20L2, ITGA4, ITGAL, JMY, JOSD1, JUN, JUNB, KDM6B, KLC1, KLF6, KLRB1, KMT2A, KMT2C, KMT2E, KPNA2, LGALS3, MACF1, MAGOH, MAST4, MBNL1, MBP, MECP2, MEF2D, MIDN, MLLT6, MOB3A, MORC3, MRPL51, MT1X, MTMR6, MYL12A, MYL12B, MYLIP, MZT2B, N4BP2L2, NABP1, NACA, NAMPT, NASP, NDUFA1, NDUFA12, NDUFB11, NDUFB2, NDUFS5, NEDD8, NEU1, NFAT5, NFKBID, NFKBIZ, NIPBL, NOP53, NOP58, NPIPB5, NR3C1, NR4A1, NR4A2, NRIP1, NSD1, NSD3, NUDT4, NUFIP2, NUP58, NXF1, OFD1, OGT, OST4, PARP14, PBXIP1, PCF11, PDE4A, PDE7A, PFDN5, PGR, PHACTR2, PHF3, PHIP, PHLDA1, PHTF2, PIK3R1, PLAC8, PNRC1, POLR2A, POLR2L, POU2F2, PPIG, PPP1R10, PPP4R3A, PRDM1, PRDM2, PSME1, PTPN22, RAB11FIP1, RAB30, RACK1, RASGRP1, RBBP5, RBM38, RBM6, REL, RGS1, RGS2, RHOH, RPL10, RPL10A, RPL11, RPL12, RPL13, RPL13A, RPL14, RPL15, RPL17, RPL18, RPL18A, RPL19, RPL21, RPL22, RPL23, RPL23A, RPL24, RPL26, RPL27, RPL27A, RPL28, RPL29, RPL3, RPL30, RPL31, RPL32, RPL34, RPL35, RPL35A, RPL36, RPL36A, RPL36AL, RPL37, RPL37A, RPL38, RPL39, RPL4, RPL41, RPL5, RPL6, RPL7, RPL7A, RPL8, RPL9, RPLP0, RPLP1, RPLP2, RPS10, RPS11, RPS12, RPS13, RPS14, RPS15, RPS15A, RPS16, RPS17, RPS18, RPS19, RPS2, RPS21, RPS23, RPS24, RPS25, RPS26, RPS27, RPS27A, RPS28, RPS29, RPS3, RPS3A, RPS4X, RPS5, RPS6, RPS7, RPS8, RPS9, RPSA, RSRC2, RSRP1, RTKN2, RUNX1, RUNX3, S100A11, S100A4, S100A6, SAMSN1, SAT1, SDF4, SERINC1, SERP1, SERPINB9, SERTAD1, SF3B6, SFPQ, SFRP4, SH3BGRL3, SKI, SLA, SLC12A6, SLC38A2, SLC5A3, SMC4, SMDT1, SMG1, SNU13, SOX4, SPEN, SPG7, SPTAN1, SRSF3, SRSF7, ST3GAL1, STAM, STAT4, STK17B, STK4, SYAP1, TAF1D, TANK, TAOK3, TBC1D4, TENT5C, TET2, TIGIT, TMA7, TMEM263, TMSB10, TMSB4X, TNF, TNFRSF18, TNFRSF1B, TNFRSF4, TNFRSF9, TNRC6B, TOB1, TOB2, TOMM20, TOMM7, TOR1AIP2, TPT1, TRA2B, TRIM22, TSPO, TSPYL2, TTN, TUBA1A, TUBB4B, TUT7, UBA52, UBALD2, UBR5, UGP2, UXT, VIM, VMP1, VPS37B, WHRN, WSB1, YBX1, YPEL2, ZBTB1, ZBTB38, ZC3H7A, ZC3HAV1, ZDBF2, ZEB1, ZFAND5, ZFC3H1, ZFP36L1, ZNF292

Column: 13578_2021_637_MOESM5_ESM.xlsx-Table_S4-gene
Caption: along the pseudotime trajectory. The full table of DEGs is shown in Additional file **5**  Additional file 5. Differentially expressed genes of FBs along the pseudotime trajectory
Genes (1114): AAK1, ABCF1, ABI2, ABLIM1, ACAP2, ACIN1, ACTA2, ACTB, ACTN1, ACTN4, ACTR2, ADAM12, ADAM33, ADAMTS3, ADAMTS4, ADAMTS5, ADAMTS9, ADAR, ADD1, ADD3, ADGRA2, ADIRF, ADNP, AEBP1, AGO3, AHCTF1, AHDC1, AHI1, AHNAK, AKAP11, AKAP9, AKT1S1, ALCAM, ALDH1A1, ALDH1A2, ALKAL2, ALMS1, AMOTL2, ANK3, ANKRD11, ANKRD12, ANKRD17, ANKRD26, ANKRD36, ANKRD36C, ANKRD37, ANKRD50, ANO1, ANTXR1, ANTXR2, ANXA1, APBB2, APCDD1, APOE, AQP3, AR, AREG, ARF4, ARGLU1, ARHGAP21, ARHGAP35, ARHGAP5, ARHGEF17, ARHGEF39, ARID1A, ARID1B, ARID4A, ARID5B, ARPC3, ARRDC3, ASCC3, ASH1L, ATAD2B, ATF7IP, ATM, ATP1B2, ATP1B3, ATP2B4, ATP5MC2, ATP5MG, ATP6V1G1, ATP9B, ATRX, ATXN1, ATXN7L3B, B2M, B4GALT1, BAG3, BANP, BASP1, BAZ1A, BAZ1B, BAZ2B, BCLAF1, BDP1, BHLHE40, BICD1, BIRC6, BLTP1, BMP1, BOD1L1, BPTF, BRD10, BRD2, BRD3, BRD4, BRWD1, BST2, BTF3, BTG1, BTG2, BTG3, C11orf96, C12orf57, C6orf62, C6orf89, CACNA1D, CALD1, CAMSAP2, CANX, CAPRIN1, CAVIN1, CBX5, CBX6, CCAR1, CCDC14, CCDC80, CCDC88A, CCL2, CCL26, CCND2, CCNL2, CCT2, CD24, CD248, CD55, CD63, CDC42BPA, CDH11, CDK12, CDK13, CDKN1A, CDKN2B, CEBPB, CEBPD, CELF1, CENPC, CENPL, CEP164, CEP170, CEP290, CEP350, CFH, CHCHD2, CHCHD7, CHD3, CHD4, CHD6, CHD8, CHD9, CHMP1B, CITED2, CKS2, CLEC2B, CLMP, CLSTN1, CLTC, CLU, CNN3, COL12A1, COL14A1, COL16A1, COL1A1, COL1A2, COL27A1, COL3A1, COL4A1, COL4A2, COL5A1, COL5A2, COL6A1, COL6A2, COL6A3, COL7A1, COLEC11, COX4I1, COX6A1, COX7A2L, COXFA4, CPLANE1, CPXM1, CREBBP, CREBRF, CREM, CRISPLD2, CRK, CRYAB, CRYBG3, CSF3, CSKMT, CSRNP1, CSRP2, CTBP1, CTCF, CTNNB1, CTSB, CTSD, CTSL, CUX1, CWF19L2, CXCL1, CXCL2, CXCL3, CXCL8, CYBRD1, CYCS, CYP1B1, CYSTM1, DBN1, DCN, DDIT4, DDR2, DDX17, DDX46, DICER1, DIO2, DIRAS3, DLC1, DLK1, DNAJA1, DNAJB1, DNAJB14, DNAJB9, DNAJC10, DNM1, DOCK1, DOCK7, DPYSL3, DRC9, DST, DUSP1, DUSP2, DYNC1H1, DYNC1I2, DYNC2H1, DYNC2I1, ECM1, EDNRA, EEF1A1, EEF1B2, EEF1D, EFNB2, EGFR, EGR1, EHD2, EIF1, EIF1B, EIF2AK2, EIF3I, EIF3K, EIF4A3, EIF4E, EIF4G1, EIF4G2, EIF5B, ELL2, ELOC, EMILIN1, EMP1, EMP2, EMX2, ENC1, EP300, EP400, EPB41L2, EPM2AIP1, ERBIN, ERC1, ERCC6L2, ESF1, ESR1, EWSR1, EXOC7, EXT1, FADS3, FAM177A1, FAM241A, FAM53C, FARP1, FAT1, FAU, FBLIM1, FBLN1, FBN1, FBXO48, FGF7, FGL2, FHL2, FKBP10, FLNA, FLRT2, FNBP4, FOXL2, FREM1, FRMD4B, FSTL1, FTH1, FTL, FUS, G0S2, GABARAPL1, GABBR1, GADD45A, GADD45B, GAPDH, GAS6, GATA2, GBP1, GCC2, GDF11, GDF7, GEM, GIGYF1, GIGYF2, GJA1, GJA4, GJC1, GLA, GLG1, GLRX, GLUL, GOLGA2, GOLGA3, GOLGA4, GOLGA8A, GOLGA8B, GOLGB1, GOLIM4, GON4L, GPATCH2, GPATCH2L, GPATCH8, GPRC5A, GREB1, GSK3A, GSN, GTF2A1, GTF2I, GTF3C1, GUCY1A2, H2AC11, H2AC6, H2AZ1, H2BC15, H2BC18, H2BC5, H4C3, HAND2, HAS1, HAUS3, HDLBP, HECTD1, HECTD4, HERC1, HERC2, HES1, HES4, HEXIM1, HINT1, HMGB1, HNRNPAB, HNRNPH1, HNRNPU, HOOK3, HOXA10, HP1BP3, HSP90AA1, HSP90AB1, HSPA1A, HSPA1B, HSPA2, HSPA6, HSPA8, HSPB8, HSPD1, HSPE1, HSPG2, HUWE1, ICAM1, ICE1, ICE2, ID1, ID2, ID3, ID4, IDI1, IER3, IFT38, IGF1, IGF2R, IGFBP3, IL1R1, IL32, IL6, ILF3, ING2, INHBA, INTS6, INTU, IRAG1, IREB2, IRF1, IRF3, ISG15, ISLR, ITFG2, ITGA1, ITGA6, ITGB1, ITGB5, ITPR2, ITPRIP, ITPRIPL2, ITSN1, JUNB, JUND, KANK2, KANSL1, KAT6A, KAT6B, KCNE4, KCNK1, KCNK6, KCTD12, KDM2A, KDM5A, KDM5B, KDM6B, KIDINS220, KLF10, KLF2, KLF6, KLF9, KLHL24, KMT2A, KMT2C, KMT5B, KPNB1, KRT18, LAMA2, LAMB1, LAMB2, LAMC1, LARP1, LARP7, LBH, LCOR, LDHA, LDHB, LGALS3, LIF, LIMA1, LIMS1, LMNA, LMO4, LMOD1, LNPEP, LONP2, LPP, LRRC58, LTBP1, LTBP3, LTBP4, LUC7L3, LUM, LUZP1, LXN, LYST, MACF1, MAFB, MAFF, MAGED1, MAP1A, MAP1B, MAP1LC3B, MAP2K3, MAP3K20, MAP3K4, MAP3K8, MAP4, MAP4K4, MARVELD1, MBD5, MBNL1, MCAM, MDM4, MDN1, MED29, MEF2A, MEF2C, MEIS1, MGA, MGP, MGST1, MGST3, MIA3, MICU3, MIF, MKLN1, MKNK2, MLF1, MLLT6, MMP11, MMP14, MMP16, MMP23B, MPC2, MPDU1, MPHOSPH8, MPRIP, MRC2, MRPL18, MSL1, MT-ATP6, MT-ATP8, MT-CO2, MT-CYB, MT-ND1, MT-ND2, MT-ND4, MT-ND4L, MT-ND5, MT1A, MT1X, MT2A, MTCH1, MTDH, MTR, MTRFR, MYC, MYCBP2, MYH10, MYH11, MYH9, MYL6, MYLK, MYO1C, MYO9A, MYOF, N4BP2L2, NABP1, NACA, NAF1, NAMPT, NCOR1, NCOR2, NDUFS1, NEFM, NEMF, NES, NEU1, NEXN, NF1, NFATC4, NFE2L1, NFIC, NFIL3, NFIX, NFKB1, NFKBIA, NFKBIZ, NIN, NINJ1, NIPBL, NISCH, NKTR, NMT1, NNMT, NOTCH3, NPEPPS, NPIPB5, NPM1, NR2F1, NR2F2, NR4A1, NR4A2, NR4A3, NRDE2, NREP, NRP1, NSD1, NSD3, NSRP1, NSUN6, NUCKS1, NUDT4, NUFIP2, NUMA1, NUPR1, NXF1, NXT1, OAZ1, ODF2L, OGA, OLFML2B, OSR2, PALLD, PAMR1, PAXBP1, PBRM1, PBX1, PBXIP1, PCDH18, PCDH9, PCF11, PCM1, PCOLCE, PCSK5, PCYOX1, PDE5A, PDGFC, PDGFRB, PDIA4, PDK4, PDLIM3, PDPN, PDS5B, PEAK1, PEG10, PER3, PFDN2, PFDN5, PGAP1, PGR, PHACTR4, PHB2, PHC3, PHF14, PHF20L1, PHF3, PHIP, PHLDA1, PHLDB1, PIAS2, PIBF1, PIK3R1, PIK3R3, PIM1, PIM3, PJA2, PKD1, PLA2G2A, PLA2R1, PLAUR, PLCE1, PLEC, PLEKHA5, PLEKHH2, PLIN2, PLK2, PLPP1, PLXDC2, PLXNB2, PNISR, PNKP, PNN, PNRC1, POGZ, POLG2, POLK, POLR2A, POSTN, POU2F1, POU2F2, POU3F1, PPA1, PPIG, PPIP5K2, PPM1N, PPP1R10, PPP1R12A, PPP1R12B, PRDX1, PRDX4, PRDX6, PRELP, PREPL, PRICKLE2, PRKDC, PRP4K, PRPF8, PRR14L, PRR3, PRRC2A, PRRC2B, PRRC2C, PRRX1, PRSS23, PRXL2A, PSAP, PSIP1, PTCH1, PTEN, PTGES3, PTGS2, PTK7, PTN, PTP4A1, PTPN1, PTPRA, PTX3, PUM2, PURA, PURB, PXDN, RAB21, RAB7A, RACK1, RAI14, RAMP1, RAN, RAP1B, RARRES1, RARRES2, RASD1, RBBP4, RBBP6, RBFOX2, RBM25, RBM26, RBM33, RBM5, RBM6, RBP1, REL, RERE, RESF1, REV1, REV3L, RFC1, RGS12, RGS2, RGS5, RHEB, RHOBTB3, RIF1, RNF213, RNMT, RNPC3, RO60, ROCK1, ROCK2, RORB, RPAP2, RPL10, RPL10A, RPL11, RPL12, RPL13, RPL14, RPL15, RPL17, RPL18, RPL18A, RPL19, RPL21, RPL22L1, RPL23, RPL23A, RPL24, RPL26, RPL27, RPL28, RPL29, RPL3, RPL30, RPL32, RPL34, RPL35A, RPL36, RPL36AL, RPL37, RPL39, RPL41, RPL5, RPL6, RPL7, RPL7A, RPL8, RPL9, RPLP0, RPLP1, RPS10, RPS12, RPS13, RPS14, RPS15, RPS15A, RPS16, RPS18, RPS19, RPS2, RPS23, RPS24, RPS25, RPS26, RPS27, RPS27A, RPS3, RPS3A, RPS4X, RPS5, RPS6, RPS7, RPS8, RPS9, RPSA, RRAD, RRBP1, RSBN1, RSBN1L, RSF1, RSL24D1, RSRP1, RTF1, RTL5, RUFY3, RUNX1T1, S100A10, S100A11, SACS, SAT1, SCAF11, SDK1, SEC31A, SEC61A1, SEC62, SECISBP2, SELENOK, SELENOM, SEMA3C, SEMA5A, SENP6, SENP7, SERP1, SERPINE1, SERPINE2, SERPINF1, SERTAD1, SESN3, SETBP1, SETD2, SETD5, SETX, SF3B1, SF3B2, SFPQ, SFRP1, SFRP4, SGK1, SH3PXD2A, SHPRH, SIN3A, SIN3B, SINHCAF, SKIC3, SLC12A2, SLC19A2, SLC20A1, SLC25A3, SLC25A37, SLC25A5, SLC26A2, SLC2A3, SLC38A2, SLC39A10, SLC3A2, SLC40A1, SLC5A3, SLC8A1, SLF2, SLFN11, SLFN5, SLIT3, SMAD5, SMARCA2, SMARCA4, SMARCA5, SMARCC1, SMARCC2, SMC1A, SMC3, SMCHD1, SMG1, SMG6, SMOC2, SNRNP200, SNRNP70, SNRPB, SNX14, SOCS1, SOCS3, SOD2, SON, SOX4, SP3, SPARC, SPARCL1, SPEN, SPG7, SPIN1, SPON1, SPON2, SPRR2F, SPSB1, SPTAN1, SPTBN1, SQSTM1, SREK1, SRGN, SRRM2, SRSF1, SRSF11, SRSF6, STAG1, STAR, STRA6, STRAP, STT3B, SUB1, SUGP2, SULF1, SULF2, SUPT16H, SUPT5H, SYMPK, SYNCRIP, SYNE1, SYNE2, SYNPO, SYNPO2, SYNRG, SYT1, TAOK1, TBCE, TBL1X, TBL1XR1, TBX2, TCAF1, TCF12, TCF25, TCF4, TEAD1, TET1, TET2, TFPI2, TGFBI, TGIF1, TGM2, TGOLN2, THAP2, THOC2, THRA, THRAP3, THY1, TIA1, TIFA, TIMP1, TIPARP, TJP1, TLCD2, TLE4, TLE5, TLN1, TM4SF1, TM9SF3, TMED5, TMEM223, TMEM70, TMF1, TMX4, TNC, TNFAIP2, TNFAIP3, TNFAIP6, TNFRSF10B, TNFRSF12A, TNRC18, TNRC6A, TNRC6B, TNS1, TNS3, TNXB, TOB2, TOP2B, TP53BP1, TPM1, TPM4, TPR, TPT1, TRA2B, TRABD2A, TRANK1, TRIB1, TRIM44, TRIM56, TRIOBP, TRIP11, TRIP12, TRRAP, TSC1, TSC22D1, TSHZ1, TSPAN8, TTC14, TTC3, TTLL3, TUBA1A, TUBA1C, TULP4, TUT4, TWIST1, TXN, TXNIP, U2SURP, UACA, UAP1, UBA52, UBC, UBE2B, UBE2N, UBE2S, UBE3A, UBN2, UBR4, UBTF, UGCG, UGP2, UPF2, UPF3A, UQCRH, USP22, USP33, USP34, USP48, USP8, UTRN, UXT, VASP, VCAN, VCL, VDAC2, VIM, VMP1, VPS13B, VPS13C, VSTM4, WDFY3, WDR6, WDR73, WDR82, WNT5A, WTAP, XAF1, XBP1, XIAP, XPC, XPO1, YAP1, YBX1, YBX3, YIPF4, YLPM1, YTHDC1, YWHAG, ZBTB1, ZBTB20, ZBTB38, ZBTB4, ZBTB7A, ZC3H13, ZCCHC24, ZDBF2, ZEB1, ZFAND2A, ZFAND5, ZFP36, ZFYVE16, ZKSCAN1, ZMIZ1, ZMYM2, ZMYND11, ZNF106, ZNF117, ZNF148, ZNF217, ZNF254, ZNF292, ZNF331, ZNF37A, ZNF431, ZNF462, ZNF516, ZNF518A, ZNF532, ZNF638, ZNF644, ZNF704, ZNF721, ZNF75A, ZNF791, ZNF844, ZNF91, ZRANB2

Column: 13578_2021_637_MOESM5_ESM.xlsx-Table_S4-ensemble_id
Caption: along the pseudotime trajectory. The full table of DEGs is shown in Additional file **5**  Additional file 5. Differentially expressed genes of FBs along the pseudotime trajectory
Genes (1107): AAK1, ABCF1, ABI2, ABLIM1, ACAP2, ACIN1, ACTA2, ACTB, ACTN1, ACTN4, ACTR2, ADAM12, ADAM33, ADAMTS3, ADAMTS4, ADAMTS5, ADAMTS9, ADAR, ADD1, ADD3, ADGRA2, ADIRF, ADNP, AEBP1, AGO3, AHCTF1, AHDC1, AHI1, AHNAK, AKAP11, AKAP9, AKT1S1, ALCAM, ALDH1A1, ALDH1A2, ALKAL2, ALMS1, AMOTL2, ANK3, ANKRD11, ANKRD12, ANKRD17, ANKRD26, ANKRD36, ANKRD36C, ANKRD37, ANKRD50, ANO1, ANTXR1, ANTXR2, ANXA1, APBB2, APCDD1, APOE, AQP3, AR, AREG, ARF4, ARGLU1, ARHGAP21, ARHGAP35, ARHGAP5, ARHGEF17, ARHGEF39, ARID1A, ARID1B, ARID4A, ARID5B, ARPC3, ARRDC3, ASCC3, ASH1L, ATAD2B, ATF7IP, ATM, ATP1B2, ATP1B3, ATP2B4, ATP5MC2, ATP5MG, ATP6V1G1, ATP9B, ATRX, ATXN1, ATXN7L3B, B2M, B4GALT1, BAG3, BANP, BASP1, BAZ1A, BAZ1B, BAZ2B, BCLAF1, BDP1, BHLHE40, BICD1, BIRC6, BLTP1, BMP1, BOD1L1, BPTF, BRD10, BRD2, BRD3, BRD4, BRWD1, BST2, BTF3, BTG1, BTG2, BTG3, C11orf96, C12orf57, C6orf62, C6orf89, CACNA1D, CALD1, CAMSAP2, CANX, CAPRIN1, CAVIN1, CBX5, CBX6, CCAR1, CCDC14, CCDC80, CCDC88A, CCL2, CCL26, CCND2, CCNL2, CCT2, CD24, CD248, CD55, CD63, CDC42BPA, CDH11, CDK12, CDK13, CDKN1A, CDKN2B, CEBPB, CEBPD, CELF1, CENPC, CENPL, CEP164, CEP170, CEP290, CEP350, CFH, CHCHD2, CHCHD7, CHD3, CHD4, CHD6, CHD8, CHD9, CHMP1B, CITED2, CKS2, CLEC2B, CLMP, CLSTN1, CLTC, CLU, CNN3, COL12A1, COL14A1, COL16A1, COL1A1, COL1A2, COL27A1, COL3A1, COL4A1, COL4A2, COL5A1, COL5A2, COL6A1, COL6A2, COL6A3, COL7A1, COLEC11, COX4I1, COX6A1, COX7A2L, COXFA4, CPLANE1, CPXM1, CREBBP, CREBRF, CREM, CRISPLD2, CRK, CRYAB, CRYBG3, CSF3, CSKMT, CSRNP1, CSRP2, CTBP1, CTCF, CTNNB1, CTSB, CTSD, CTSL, CUX1, CWF19L2, CXCL1, CXCL2, CXCL3, CXCL8, CYBRD1, CYCS, CYP1B1, CYSTM1, DBN1, DCN, DDIT4, DDR2, DDX17, DDX46, DICER1, DIO2, DIRAS3, DLC1, DLK1, DNAJA1, DNAJB1, DNAJB14, DNAJB9, DNAJC10, DNM1, DOCK1, DOCK7, DPYSL3, DRC9, DST, DUSP1, DUSP2, DYNC1H1, DYNC1I2, DYNC2H1, DYNC2I1, ECM1, EDNRA, EEF1A1, EEF1B2, EEF1D, EFNB2, EGFR, EGR1, EHD2, EIF1, EIF1B, EIF2AK2, EIF3I, EIF3K, EIF4A3, EIF4E, EIF4G1, EIF4G2, EIF5B, ELL2, ELOC, EMILIN1, EMP1, EMP2, EMX2, ENC1, EP300, EP400, EPB41L2, EPM2AIP1, ERBIN, ERC1, ERCC6L2, ESF1, ESR1, EWSR1, EXOC7, EXT1, FADS3, FAM177A1, FAM241A, FAM53C, FARP1, FAT1, FAU, FBLIM1, FBLN1, FBN1, FBXO48, FGF7, FGL2, FHL2, FKBP10, FLNA, FLRT2, FNBP4, FOXL2, FREM1, FRMD4B, FSTL1, FTH1, FTL, FUS, G0S2, GABARAPL1, GABBR1, GADD45A, GADD45B, GAPDH, GAS6, GATA2, GBP1, GCC2, GDF11, GDF7, GEM, GIGYF1, GIGYF2, GJA1, GJA4, GJC1, GLA, GLG1, GLRX, GLUL, GOLGA2, GOLGA3, GOLGA4, GOLGA8A, GOLGA8B, GOLGB1, GOLIM4, GON4L, GPATCH2, GPATCH2L, GPATCH8, GPRC5A, GREB1, GSK3A, GSN, GTF2A1, GTF2I, GTF3C1, GUCY1A2, H2AC11, H2AC6, H2AZ1, H2BC15, H2BC18, H2BC5, H2BC8, H4C3, HAND2, HAS1, HAUS3, HDLBP, HECTD1, HECTD4, HERC1, HERC2, HES1, HES4, HEXIM1, HINT1, HMGB1, HNRNPAB, HNRNPH1, HNRNPU, HOOK3, HOXA10, HP1BP3, HSP90AA1, HSP90AB1, HSPA1A, HSPA1B, HSPA2, HSPA6, HSPA8, HSPB8, HSPD1, HSPE1, HSPG2, HUWE1, ICAM1, ICE1, ICE2, ID1, ID2, ID3, ID4, IDI1, IER3, IFT38, IGF1, IGF2R, IGFBP3, IL1R1, IL32, IL6, ILF3, ING2, INHBA, INTS6, INTU, IRAG1, IREB2, IRF1, IRF3, ISG15, ISLR, ITFG2, ITGA1, ITGA6, ITGB1, ITGB5, ITPR2, ITPRIP, ITPRIPL2, ITSN1, JUNB, JUND, KANK2, KANSL1, KAT6A, KAT6B, KCNE4, KCNK1, KCNK6, KCTD12, KDM2A, KDM5A, KDM5B, KDM6B, KIDINS220, KLF10, KLF2, KLF6, KLF9, KLHL24, KMT2A, KMT2C, KMT5B, KPNB1, KRT18, LAMA2, LAMB1, LAMB2, LAMC1, LARP1, LARP7, LBH, LCOR, LDHA, LDHB, LGALS3, LIF, LIMA1, LIMS1, LMNA, LMO4, LMOD1, LNPEP, LOC124904411, LONP2, LPP, LRRC58, LTBP1, LTBP3, LTBP4, LUC7L3, LUM, LUZP1, LXN, LYST, MACF1, MAFB, MAFF, MAGED1, MAP1A, MAP1B, MAP1LC3B, MAP2K3, MAP3K20, MAP3K4, MAP3K8, MAP4, MAP4K4, MARCHF3, MARVELD1, MBD5, MBNL1, MCAM, MDM4, MDN1, MED29, MEF2A, MEF2C, MEIS1, MGA, MGP, MGST1, MGST3, MIA3, MICU3, MIF, MKLN1, MKNK2, MLF1, MLLT6, MMP11, MMP14, MMP16, MMP23B, MPC2, MPDU1, MPHOSPH8, MPRIP, MRC2, MRPL18, MSL1, MT1A, MT1X, MT2A, MTCH1, MTDH, MTR, MTRFR, MYC, MYCBP2, MYH10, MYH11, MYH9, MYL6, MYLK, MYO1C, MYO9A, MYOF, N4BP2L2, NABP1, NACA, NAF1, NAMPT, NCOR1, NCOR2, NDUFS1, NEFM, NEMF, NES, NEU1, NEXN, NF1, NFATC4, NFE2L1, NFIC, NFIL3, NFIX, NFKB1, NFKBIA, NFKBIZ, NIN, NINJ1, NIPBL, NISCH, NKTR, NMT1, NNMT, NOTCH3, NPEPPS, NPIPB5, NPM1, NR2F1, NR2F2, NR4A1, NR4A2, NR4A3, NRDE2, NREP, NRP1, NSD1, NSD3, NSRP1, NSUN6, NUCKS1, NUDT4, NUFIP2, NUMA1, NUPR1, NXF1, NXT1, OAZ1, ODF2L, OGA, OLFML2B, OSR2, PALLD, PAMR1, PAXBP1, PBRM1, PBX1, PBXIP1, PCDH18, PCDH9, PCF11, PCM1, PCOLCE, PCSK5, PCYOX1, PDE5A, PDGFC, PDGFRB, PDIA4, PDK4, PDLIM3, PDPN, PDS5B, PEAK1, PEG10, PER3, PFDN2, PFDN5, PGAP1, PGR, PHACTR4, PHB2, PHC3, PHF14, PHF20L1, PHF3, PHIP, PHLDA1, PHLDB1, PIAS2, PIBF1, PIK3R1, PIK3R3, PIM1, PIM3, PJA2, PKD1, PLA2G2A, PLA2R1, PLAUR, PLCE1, PLEC, PLEKHA5, PLEKHH2, PLIN2, PLK2, PLPP1, PLXDC2, PLXNB2, PNISR, PNKP, PNN, PNRC1, POGZ, POLG2, POLK, POLR2A, POSTN, POU2F1, POU2F2, POU3F1, PPA1, PPIG, PPIP5K2, PPM1N, PPP1R10, PPP1R12A, PPP1R12B, PRDX1, PRDX4, PRDX6, PRELP, PREPL, PRICKLE2, PRKDC, PRP4K, PRPF8, PRR14L, PRR3, PRRC2A, PRRC2C, PRRX1, PRSS23, PRXL2A, PSAP, PSIP1, PTCH1, PTEN, PTGES3, PTGS2, PTK7, PTN, PTP4A1, PTPN1, PTPRA, PTX3, PUM2, PURA, PURB, PWWP3A, PXDN, RAB21, RAB7A, RACK1, RAI14, RAMP1, RAN, RAP1B, RARRES1, RARRES2, RASD1, RBBP4, RBBP6, RBFOX2, RBM25, RBM26, RBM33, RBM5, RBM6, RBP1, REL, RERE, RESF1, REV1, REV3L, RFC1, RGS12, RGS2, RGS5, RHEB, RHOBTB3, RIF1, RNF213, RNMT, RNPC3, RO60, ROCK1, ROCK2, RORB, RPAP2, RPL10, RPL10A, RPL11, RPL12, RPL13, RPL14, RPL15, RPL17, RPL18, RPL18A, RPL19, RPL21, RPL22L1, RPL23, RPL23A, RPL24, RPL26, RPL27, RPL28, RPL29, RPL3, RPL30, RPL32, RPL34, RPL35A, RPL36, RPL36AL, RPL37, RPL39, RPL41, RPL5, RPL6, RPL7, RPL7A, RPL8, RPL9, RPLP0, RPLP1, RPS10, RPS12, RPS13, RPS14, RPS15, RPS15A, RPS16, RPS18, RPS19, RPS2, RPS23, RPS24, RPS25, RPS26, RPS27, RPS27A, RPS3, RPS3A, RPS4X, RPS5, RPS6, RPS7, RPS8, RPS9, RPSA, RRAD, RRBP1, RSBN1, RSBN1L, RSF1, RSL24D1, RSRP1, RTF1, RTL5, RUFY3, RUNX1T1, S100A10, S100A11, SACS, SAT1, SCAF11, SDK1, SEC31A, SEC61A1, SEC62, SECISBP2, SELENOK, SELENOM, SEMA3C, SEMA5A, SENP6, SENP7, SEPTIN11, SEPTIN2, SERP1, SERPINE1, SERPINE2, SERPINF1, SERTAD1, SESN3, SETBP1, SETD2, SETD5, SETX, SF3B1, SF3B2, SFPQ, SFRP1, SFRP4, SGK1, SH3PXD2A, SHPRH, SIN3A, SIN3B, SINHCAF, SKIC3, SLC12A2, SLC19A2, SLC20A1, SLC25A3, SLC25A37, SLC25A5, SLC26A2, SLC2A3, SLC38A2, SLC39A10, SLC3A2, SLC40A1, SLC5A3, SLC8A1, SLF2, SLFN11, SLFN5, SLIT3, SMAD5, SMARCA2, SMARCA4, SMARCA5, SMARCC1, SMARCC2, SMC1A, SMC3, SMCHD1, SMG1, SMG6, SMOC2, SNRNP200, SNRNP70, SNRPB, SNX14, SOCS1, SOCS3, SON, SOX4, SP3, SPARC, SPARCL1, SPEN, SPG7, SPIN1, SPON1, SPON2, SPRR2F, SPSB1, SPTAN1, SPTBN1, SQSTM1, SREK1, SRGN, SRRM2, SRSF1, SRSF11, SRSF6, STAG1, STAR, STRA6, STRAP, STT3B, SUB1, SUGP2, SULF1, SULF2, SUPT16H, SUPT5H, SYMPK, SYNCRIP, SYNE1, SYNE2, SYNPO, SYNPO2, SYNRG, SYT1, TAOK1, TBL1X, TBL1XR1, TBX2, TCAF1, TCF12, TCF25, TCF4, TEAD1, TET1, TET2, TFPI2, TGFBI, TGIF1, TGM2, TGOLN2, THAP2, THOC2, THRA, THRAP3, THY1, TIA1, TIFA, TIMP1, TIPARP, TJP1, TLCD2, TLE4, TLE5, TLN1, TM4SF1, TM9SF3, TMED5, TMEM223, TMEM70, TMF1, TMX4, TNC, TNFAIP2, TNFAIP3, TNFAIP6, TNFRSF10B, TNFRSF12A, TNRC18, TNRC6A, TNRC6B, TNS1, TNS3, TNXB, TOB2, TOP2B, TP53BP1, TPM1, TPM4, TPR, TPT1, TRA2B, TRABD2A, TRANK1, TRIB1, TRIM44, TRIM56, TRIOBP, TRIP11, TRIP12, TRRAP, TSC1, TSC22D1, TSHZ1, TSPAN8, TTC14, TTC3, TTLL3, TUBA1A, TUBA1C, TULP4, TUT4, TWIST1, TXN, TXNIP, U2SURP, UACA, UAP1, UBA52, UBC, UBE2B, UBE2N, UBE2S, UBE3A, UBN2, UBR4, UBTF, UGCG, UGP2, UPF2, UPF3A, UQCRH, USP22, USP33, USP34, USP48, USP8, UTRN, UXT, VASP, VCAN, VCL, VDAC2, VIM, VMP1, VPS13B, VPS13C, VSTM4, WDFY3, WDR6, WDR73, WDR82, WNT5A, WTAP, XAF1, XBP1, XIAP, XPC, XPO1, YAP1, YBX1, YBX3, YIPF4, YLPM1, YTHDC1, YWHAG, ZBTB1, ZBTB20, ZBTB38, ZBTB4, ZBTB7A, ZC3H13, ZCCHC24, ZDBF2, ZEB1, ZFAND2A, ZFAND5, ZFP36, ZFYVE16, ZKSCAN1, ZMIZ1, ZMYM2, ZMYND11, ZNF106, ZNF148, ZNF217, ZNF254, ZNF292, ZNF331, ZNF37A, ZNF431, ZNF462, ZNF516, ZNF518A, ZNF532, ZNF638, ZNF644, ZNF704, ZNF721, ZNF75A, ZNF791, ZNF844, ZNF91, ZRANB2

Column: 13578_2021_637_MOESM11_ESM.xlsx-Ect_vs_Eut_Nor_all_differ_gene-FeatureID
Caption: upregulated and downregulated genes. The full table of genes is shown in Additional file **11**  Additional file 11. Differentially expressed genes of FB clusters among endometriosis lesions, eutopic endometrium, and normal endometrium
Genes (692): A2M, ABCA1, ABLIM1, ACTA2, ACTN1, ACTN4, ADAMTS1, ADAMTS4, ADIRF, AEBP1, AFF4, AHCYL1, AHNAK, AHSA1, AKAP12, AKAP13, AKAP9, ALKAL2, AMD1, ANKRD10, ANKRD12, ANKRD37, ANTXR1, ANXA1, ANXA6, APLP2, APOE, APP, AREG, ARHGAP21, ARHGAP29, ARID1B, ARID5B, ARIH1, ARL5B, ARL6IP5, ARRDC3, ASH1L, ATF3, ATF4, ATP1A1, ATP1B1, ATP1B3, ATP2A2, B2M, B4GALT1, BAG3, BASP1, BAZ1A, BAZ2B, BBX, BCAS2, BGN, BHLHE40, BNIP3L, BRD2, BRI3, BST2, BTF3, BTG1, BTG2, BTG3, C11orf96, C1R, C1S, C3, C7, CACYBP, CALD1, CALM2, CAMK2N1, CAMTA1, CAPN2, CAST, CAV1, CAVIN1, CCDC50, CCDC59, CCDC80, CCDC85B, CCL2, CCN1, CCN2, CCN5, CCNI, CCNL1, CCT4, CD44, CD55, CD59, CD63, CDC42EP3, CDKN1A, CDKN1C, CDV3, CEBPB, CEBPD, CFH, CFI, CHD1, CHL1, CHMP1B, CHORDC1, CIRBP, CITED2, CKS2, CLDN11, CLEC2B, CLK1, CLU, CNN2, COL12A1, COL14A1, COL16A1, COL18A1, COL1A2, COL4A1, COL6A1, COL6A2, COL6A3, COL8A1, COLEC11, COMMD6, COMT, COX7C, COXFA4L2, CPE, CREBRF, CREM, CRISPLD2, CRYAB, CSRNP1, CSRP1, CSRP2, CST3, CTHRC1, CTNNAL1, CTNNB1, CTSF, CTSL, CTSZ, CXCL1, CXCL2, CXCL3, CXCL8, CYBRD1, CYCS, CYSTM1, DCN, DDIT3, DDIT4, DDR2, DDX21, DDX24, DDX3X, DIRAS3, DKK3, DLK1, DNAJA1, DNAJA4, DNAJB1, DNAJB4, DNAJB6, DPYSL2, DPYSL3, DRC9, DSE, DST, DSTN, DUSP1, DUSP2, DUSP5, DYNC1I2, EEF1A1, EEF1D, EEF2, EFEMP1, EGR1, EGR3, EIF1, EIF1B, EIF3D, EIF3E, EIF3J, EIF3L, EIF4A2, EIF4A3, EIF4B, EIF4E, EIF5, ELL2, ELOC, EMILIN1, EMP2, ENAH, ENG, EPAS1, EPB41L2, EPHX1, EPS8, ERN1, ERRFI1, ETF1, FAM133B, FAM162A, FAM177A1, FAU, FBXO32, FERMT2, FGF7, FGFR1, FGFR1OP2, FHL2, FILIP1L, FKBP4, FLNA, FN1, FNDC3B, FOS, FOSB, FOSL2, FOXO3, FOXP1, FTH1, FTL, FXR1, FXYD1, G0S2, G3BP1, GABARAPL1, GABARAPL2, GADD45A, GADD45B, GADD45G, GAS1, GAS6, GEM, GLG1, GLRX, GLS, GLUL, GNG11, GPBP1, GPRC5A, GREB1, GSN, GSTM3, HBP1, HEBP1, HERPUD1, HES1, HES4, HEXIM1, HIF1A, HLA-A, HLA-B, HLA-E, HMOX1, HNRNPH3, HNRNPU, HOMER1, HOPX, HSP90AA1, HSP90AB1, HSPA1A, HSPA1B, HSPA6, HSPA8, HSPA9, HSPB1, HSPD1, HSPE1, HSPH1, HTRA1, ICAM1, ID2, ID3, ID4, IER2, IER3, IER5, IFI16, IFRD1, IGBP1, IGFBP3, IGFBP4, IGFBP5, IGFBP6, IGFBP7, IL1R1, IL32, IL6, IL6ST, ING1, ING2, INHBA, INTS6, IQGAP1, IRF1, IRF2BP2, IRS2, ISCU, ITGAV, ITGB1, JAK1, JMJD1C, JMY, JUN, JUNB, JUND, KANK2, KCNE4, KCTD12, KDM6B, KIDINS220, KLF10, KLF2, KLF4, KLF6, KLF9, KMT2A, KMT2E, KRT18, KTN1, LAMA4, LAMB1, LAMB2, LAMP1, LAMP2, LAMP5, LBH, LDHA, LEPROT, LGALS3, LGALS3BP, LHFPL6, LIMA1, LIMS1, LMCD1, LMNA, LPP, LRP1, LRRFIP1, LTBP2, LTBP3, LUZP1, LXN, MACF1, MAFB, MAFF, MAP1LC3B, MAPRE1, MAT2A, MBNL1, MBNL2, MCAM, MCL1, METAP2, MFAP4, MFGE8, MGP, MGST3, MIDN, MLF1, MLXIP, MMP2, MMP23B, MOB4, MORF4L2, MPHOSPH8, MRC2, MRPL18, MSI2, MT1E, MT1X, MT2A, MTCH1, MYADM, MYC, MYH11, MYH9, MYL9, MYLK, NACA, NAF1, NAMPT, NAP1L1, NDUFS4, NECTIN2, NEXN, NFAT5, NFE2L2, NFIB, NFIL3, NFIX, NFKB1, NFKBIA, NFKBIZ, NNMT, NOP53, NPM1, NR4A1, NR4A2, NR4A3, NRP2, NSA2, NSD3, NUDT4, NUPR1, OAT, OAZ1, OPTN, PABPC1, PABPC4, PAWR, PCBP2, PCMTD1, PDCD4, PDGFRA, PDLIM3, PEG10, PEG3, PFDN5, PHLDA1, PIM1, PIM3, PLA2G2A, PLAAT3, PLAT, PLD3, PLIN2, PLOD2, PLPP3, PLS3, PLTP, PMP22, PNPLA8, PNRC1, PNRC2, POLR1D, PPFIBP1, PPP1R12A, PPP1R12B, PPP1R15A, PPP1R15B, PPP2CB, PRELP, PRNP, PSAP, PTGES3, PTGIS, PTP4A1, PTP4A2, PTTG1IP, PUM1, PURA, RAB21, RAB7A, RACK1, RANBP2, RAP1B, RARRES1, RARRES2, RB1CC1, RBBP6, RBFOX2, RBMS1, RBMX, RBP1, RBPJ, RDX, REEP5, REL, RESF1, REXO2, RGS16, RGS2, RGS5, RHEB, RHOB, RHOBTB3, RNASE1, RND3, ROCK1, RPL12, RPL13, RPL14, RPL17, RPL18, RPL19, RPL21, RPL22L1, RPL23, RPL23A, RPL24, RPL26, RPL3, RPL30, RPL31, RPL32, RPL34, RPL35A, RPL36, RPL36A, RPL36AL, RPL37, RPL37A, RPL38, RPL39, RPL41, RPL5, RPL6, RPL7, RPL7A, RPL8, RPL9, RPLP1, RPLP2, RPS10, RPS12, RPS13, RPS14, RPS15, RPS15A, RPS16, RPS17, RPS18, RPS20, RPS21, RPS23, RPS24, RPS25, RPS27, RPS27A, RPS29, RPS3, RPS7, RPS8, RPS9, RRAD, RSL24D1, RSRC2, RTN4, RUNX1, RYBP, S100A10, S100A6, SARAF, SAT1, SBDS, SCAF11, SCARB2, SDCBP, SELENOK, SELENOM, SELENOP, SEMA3C, SERINC1, SERPINE1, SERPINE2, SERPINF1, SERPING1, SERTAD1, SF1, SGCE, SGK1, SH3BP5, SINHCAF, SKIL, SLC25A3, SLC25A36, SLC25A37, SLC2A3, SLC38A2, SLC3A2, SLC40A1, SMARCA2, SMIM26, SMOC2, SMS, SNRPN, SNX3, SOCS3, SOD1, SOD3, SOX4, SPAG9, SPARC, SPART, SPATS2L, SPRR2F, SPSB1, SPTAN1, SPTBN1, SQSTM1, SRRM2, SSPN, ST13, ST3GAL4, STAR, STAT3, SVIL, SYF2, SYNE2, SYNPO2, SYPL1, TACC1, TAF1D, TAGLN, TCEAL3, TCEAL4, TCEAL9, TCF21, TCP1, TENT5A, TFPI2, TGOLN2, THAP2, THBS1, THBS2, TIMP1, TIMP2, TIMP3, TIPARP, TKT, TLE4, TM4SF1, TMBIM6, TMEM165, TMEM176A, TMEM176B, TMEM50A, TMSB10, TNFAIP2, TNFAIP3, TNFRSF12A, TNXB, TOMM7, TOP1, TPM1, TPM2, TPT1, TRA2B, TSC22D1, TSC22D2, TSEN34, TSHZ2, TSPAN5, TSPAN8, TSPO, TSPYL2, TUBA1C, TUBB4B, TWIST1, UACA, UAP1, UBC, UBE2B, UBE2D3, UBE2H, UGCG, UGP2, VAMP2, VAPA, VASN, VDAC2, VGLL4, VIM, VMP1, WAC, WASL, WSB1, WTAP, WWTR1, YAP1, YBX3, YME1L1, YPEL5, YTHDC1, YWHAG, YWHAZ, YY1, ZBTB20, ZEB2, ZFAND2A, ZFAND5, ZFP36, ZFP36L1, ZFP36L2, ZNF106, ZNF331, ZNF503
